Paper: PMC4546421
Gene lists read by software from the paper's tables and supplementary files (Rummagene). Names were converted to human gene symbols, whatever the organism studied; row order is not kept.

Column: pone.0135810.s004.xlsx-Normalized_Data-Gene_Name
Caption: chosen for nCounter probe design based on multiple ongoing RNA-seq experiments in our laboratory (**S2 Table**)  NanoString genes sets and gene counts for each sample.(XLSX)  Click here for additional data file
Genes (168): STMN2, MB, CKMT2, CYBRD1, CRH, ESM1, MYO1A, SHLD2, LAMB2, LUZP2, CACNA1D, DSG2, DHX8, GDI2, MT-ND2, ATP6V0D2, CEBPB, ATP9A, MAPKAPK3, PHKA1, STK17A, FGF10, ADAM8, LMOD2, GHR, IL20RA, USH1C, SLC4A10, HPRT1, MUSTN1, NRSN1, IL5RA, INSIG1, RET, TPI1, GABRA5, TRIM59, LGALS3, PVALB, CLC, PGAM1, HNF1A, IL15, GRXCR1, FNTA, BFSP1, PRG4, UBR3, SPON2, COMP, MLANA, PDE1B, CCDC27, MARK3, SLC25A30, RRP1B, GABRB2, RXRA, BAG2, FGA, MYOZ2, FGF1, SELP, KPNA7, TLR5, HMGB1, PPP1R27, PPARGC1B, SYBU, SLC35E2B, PKD2L2, TMOD1, AMIGO2, FAM120A, DNAAF10, FHL1, PHGDH, FGG, PCDH7, RHOBTB3, CLMN, LINGO1, SDK1, TLR4, PPP1R36, FGB, NXPH2, CA3, TET2, BPI, ACOT13, TLCD2, PTX3, GRIK1, SPP1, APOA1, LPL, OCSTAMP, CSRP3, CA4, ACE, SCNN1B, BCAN, CEMIP, AMN, MYH13, NCAM1, PROKR2, GPC3, GAPDH, DGAT2, ALKAL2, SDF4, TTPA, DCTD, MYL2, GMPS, FGF19, MYBPC1, TMEM38B, ARNT2, CCN5, TNFRSF19, NIM1K, MME, SCD, MMP1, SMPX, HS3ST2, NMRAL1, MMP9, AQP4, MMP11, KCNC2, ROBO1, LRP11, CAMK1G, CDCA7L, ADPRHL1, TGM4, TTR, CHIA, ALB, MT-ND3, APOA4, ANGPTL5, MAP1LC3C, HSPB7, FABP1, ARHGAP40, TGFB3, TTC9, VAT1L, NAA30, ANKRD2, C15orf40, MXRA8, MYOM3, C1QTNF6, DACT2, AMY2A, XKRX, UTS2R, CNTFR, FABP2, PDE11A, MYL3, CAST

Column: pone.0135810.s007.xlsx-Table_S5-Gene_Name
Caption: 0.05. Of these genes, 147 were up-regulated and 139 were down-regulated in LFE group (**S5 Table**)  Full list of DE genes and the average FPKM of each group.(XLSX)  Click here for additional data file
Genes (233): INSIG1, EMILIN2, LOXL1, CYB5A, RANBP3L, CSTA, FGFR3, MPEG1, SLC6A4, TNNI2, APOH, NTN1, PPARG, FADS2, ANG, CD34, FSTL1, FZD6, RGCC, PSPH, ADGRL3, GLB1L, CLEC17A, CPN2, SMOC2, ISM1, SCARA5, SYTL2, VLDLR, PON2, SPP2, NTRK2, AQP1, RILP, GFRA4, ABCA3, ISLR2, SPTBN5, TTR, EML4, LCAT, CILP, THRSP, FNDC1, ANXA13, SLC25A29, AMBP, HSPB1, SIGLEC1, SOX9, IL34, VWA1, CLC, IL20RA, NGEF, PGAP4, GNAZ, DNASE2, TSPO2, AHSG, CYP17A1, RASD1, CYP51A1, LTBP2, ANXA8, NPR3, CDON, CXCR4, TAT, SEMA3E, FBLN1, DKK3, SLC4A4, ARL2BP, F13A1, FSTL3, TMEM100, ZNF488, AMY2A, FGA, PXDNL, SDK2, SEMA3D, THSD4, KLF5, NINJ1, HSD17B12, CREB3L1, ALDOB, NMNAT3, SCD, ABI3BP, SERPINB2, PSAT1, GRXCR1, CAMK1G, NRSN1, RBP5, NAV2, PSD2, COL8A1, ITGBL1, PCOLCE2, WNT5A, IL16, SMOC1, ALDH1L2, LGALS8, MCF2L, RNF144A, NXPH2, P2RX2, POR, BMPER, METRNL, MAP1B, TLCD2, ANTXR2, DACT2, SULT4A1, TLCD1, CTNND2, MGLL, LIFR, CPZ, ALOX5, B3GNT9, TPST1, GPR137C, PLEKHG1, FAM107B, TTC8, PCSK6, COMP, ANTXR1, IGFBP2, AMER3, NES, GPC3, GREM1, PRRX1, ABHD3, IFI27L2, IGSF3, FABP1, LPAR1, ISLR, HSD17B7, ALB, CHL1, XK, MSMO1, ZNF366, PLEKHD1, FBN2, PRMT8, KCNC2, SMPD1, APOA1, PDLIM3, ALKAL2, SFRP2, TLR7, NME4, COL20A1, CPAMD8, DGAT2, ALDH1A1, NT5DC3, DBN1, HPX, C7, GC, PCSK5, GMNN, SRPX2, WNT11, TTPA, NTRK3, SNX10, ACE, ENTPD1, ENPP6, NFASC, MUSTN1, SEMA3C, AR, SRD5A3, GCNT1, FGB, DPYS, ELN, XKRX, CTBS, EEPD1, KLF4, RDH10, GXYLT2, OSR2, ADGRG2, SBK2, NUAK2, CLSTN2, DHCR24, LGMN, NALCN, SEC31B, MATN2, PMP2, CD9, EMP1, MMRN1, GFPT2, GPC4, KLF15, CDC42BPA, HMGCS2, FGG, ITPR3, CYP11A1, SOST, HTRA3, MAMDC2, SH3BGRL, TSKU, FOXO6, CMKLR2, LAMB3, ST14, PI16, GRIK1, RELN, EPHX2
